Paper: PMC11102811
Gene lists read by software from the paper's tables and supplementary files (Rummagene). Names were converted to human gene symbols, whatever the organism studied; row order is not kept.

Column: 10-1055-s-0044-1786854.nxml-Table_1-Gene
Genes (29): ARX ATP1A3 CACNA1A CDKL5 CHD2 CLN3 CLN5 CLN6 CLN8 GABRA1 GABRB3 GABRG2 GAMT GRIN2A KCNB1 KCNT1 MECP2 MFSD8 PCDH19 PLA2G6 SCN1A SCN2A SCN8A SLC2A1 SLC6A1 STXBP1 SYNGAP1 TPP1 UBE3A

Column: 10-1055-s-0044-1786854.nxml-Table_1-Gene_1
Genes (29): ADSL ALG13 ARSA ATM ATP1A2 ATRX BRAT1 CASK CLCN4 DEPDC5 EEF1A2 FOLR1 GLB1 GRIN1 GRIN2B GRN IQSEC2 KCNA2 KCNQ2 KCTD7 PPT1 PRRT2 SATB2 SLC6A8 SPTAN1 TSC1 TSC2 WDR45 WWOX

Column: 10-1055-s-0044-1786854.nxml-Table_1-Gene_2
Genes (29): DNM1 EPM2A FA2H FOXG1 GNAO1 GRIN2D HCN1 HNRNPU KCNC1 KCNJ10 KCNMA1 MEF2C MYH7 NEXMIF NGLY1 NHLRC1 PIGN POLG PURA ROGDI SCARB2 SCN3A SCN9A SLC12A5 SLC25A12 SLC35A2 SMC1A SYN1 VARS2

Column: 10-1055-s-0044-1786854-s240016.pdf-0-Symbol
Genes (27): ADSL AFG3L2 ALDH5A1 ALDH7A1 ALG13 ARHGEF9 ARSA ARX ATM ATP1A2 ATP1A3 ATRX BRAT1 BSCL2 C12orf57 CACNA1A CACNA2D2 CARS2 CASK CDKL5 CHD2 CHRNA2 CHRNA4 CHRNB2 CLCN4 CLN3 CLN5

Column: 10-1055-s-0044-1786854-s240016.pdf-2-Unnamed_0
Genes (31): CLN6 CLN8 CNTNAP2 CSTB CTSD DCX DEPDC5 DNAJC5 DNM1 DOCK7 DYRK1A EEF1A2 EFHC1 EHMT1 EPM2A FA2H FARS2 FOLR1 FOXG1 FRRS1L GABBR2 GABRA1 GABRB2 GABRB3 GABRG2 GAMT GATM GLB1 GLRA1 GNAO1 GOSR2

Column: 10-1055-s-0044-1786854-s240016.pdf-4-Unnamed_0
Genes (30): GRIN1 GRIN2A GRIN2B GRN HCN1 HNRNPU IER3IP1 IQSEC2 ITPA JMJD1C KANSL1 KCNA2 KCNB1 KCNC1 KCNH2 KCNJ10 KCNMA1 KCNQ2 KCNQ3 KCNT1 KCTD7 LGI1 LIAS LMNB2 MBD5 MECP2 MEF2C MFSD8 MTOR NEDD4L

Column: 10-1055-s-0044-1786854-s240016.pdf-6-Unnamed_0
Genes (31): NEXMIF NGLY1 NHLRC1 NPRL3 NRXN1 PACS1 PCDH19 PIGA PIGN PIGO PLA2G6 PLCB1 PNKD PNKP PNPO POLG PPT1 PRDM8 PRICKLE1 PRIMA1 PRRT2 PSAP PURA QARS1 RELN ROGDI RPIA SATB2 SCARB2 SCN1A SCN1B

Column: 10-1055-s-0044-1786854-s240016.pdf-8-Unnamed_0
Genes (31): AFG2A SCN2A SCN3A SCN8A SCN9A SERPINI1 SGCE SIK1 SLC12A5 SLC13A5 SLC19A3 SLC25A12 SLC25A22 SLC2A1 SLC35A2 SLC6A1 SLC6A8 SLC9A6 SMC1A SNX27 SPTAN1 ST3GAL5 STRADA STX1B STXBP1 SYN1 SYNGAP1 SYNJ1 SZT2 TBC1D24 TCF4

Column: 10-1055-s-0044-1786854-s240016.pdf-10-Unnamed_0
Genes (10): TPK1 TPP1 TSC1 TSC2 TWNK UBE3A WDR45 WWOX ZDHHC9 ZEB2
